Paper: PMC11403408
Gene lists read by software from the paper's tables and supplementary files (Rummagene). Names were converted to human gene symbols, whatever the organism studied; row order is not kept.

Column: fphys-15-1445569.nxml-TABLE_1-Gene
Genes (7): NPY, PNPLA2, MGLL, LPL, DGAT2, LIPE, SREBF1
